Paper: PMC10591418 (part 1 of 3)
Gene lists read by software from the paper's tables and supplementary files (Rummagene). Names were converted to human gene symbols, whatever the organism studied; row order is not kept.

Column: 12711_2023_849_MOESM12_ESM.xls-Sheet1-Gene_name
Caption: and the 533 upregulated transcripts in AA broiler (Fig. 4d) and (see Additional file **12**)  Additional file 12: Table S8. Integration of the PCA results and differential expressed transcripts. Fifty-nine transcripts from 58 genes were significantly up-regulated in the breast muscle of AA broiler compared to LS chicken, including 44 genes that formed a molecular network responsible for muscle development and protein synthesis
Genes (51): ACTC1, AK1, ANXA2, APOB, ARHGAP21, ASNS, CASQ2, CD99, CEP104, COL6A2, COL6A3, CORO1C, CREB5, CTH, DCLK1, DCTN1, DCUN1D5, EEF1A2, ERCC6L2, FABP4, HAGH, HMBS, HOPX, KIF1B, MAPK8IP3, METTL21C, MUSTN1, MX1, MXRA8, NBEA, NEMF, NT5C3A, PATJ, PPFIBP1, PUM1, RAB23, RARG, RBP7, RBPJ, RPL7, RPS14, RPS29, SAE1, SCD, SGCE, SIL1, SNN, SNRPG, TGFB3, TNFRSF6B, TNNT3

Column: 12711_2023_849_MOESM17_ESM.xls-Group2-gene_name
Caption: from 45 genes showed class II switch events (Fig. 5b) and (see Additional file **17**)  Additional file 17: Table S11. Differentiated dominant transcripts between the two breeds. The multi-isoform genes exhibited switched dominant transcripts between AA broiler and LS chicken during muscle development
Genes (71): ABLIM3, ADAM23, ALKBH2, ARHGAP40, BBS9, BLVRA, CAB39L, CADM1, CCDC112, CD36, CLK3, COL13A1, COX20, DMAC2L, EML4, ENPP2, FANCM, FBRSL1, G2E3, GDAP2, HIBADH, HMGCS1, ISCA2, JAKMIP3, KIF23, MAP4, MAPK8IP3, MBNL2, NFATC1, NKAIN2, NLGN3, NMRK1, OGFOD3, OXSR1, PACSIN3, PANK3, PCMTD1, PDCD10, PHF11, PITPNM3, PRUNE2, PUM1, RBIS, RIMBP2, ROBO1, RPGRIP1L, RTKN2, SACS, SGCE, SH3PXD2A, SLC4A7, SLC68A1, SOCS2, SPRED1, STK11IP, STS, TCF3, TFPI, TNC, TNFRSF6B, TRAPPC2, TTYH3, VCL, VPS11, VPS33B, WDR37, WNK2, XPO7, ZDHHC3, ZFAND6, ZMYND12

Column: 12711_2023_849_MOESM16_ESM.xls-class_I-Gene_name
Caption: whereas 6248 dominant isoforms (6156 genes) were identified in AA broiler (see Additional file **16**)  Additional file 16: Table S10. Identified dominant transcripts for each developmental stage of AA broiler and LS chicken, respectively. “Yes” indicates that this transcript is the dominant transcript in this sample, “No” indicates that this transcript is not the dominant transcript in this sample. Each period has three biological replicates that are named P1, P2 and P3
Genes (67): ADGRL2, ANGEL1, BARX1, BEND4, BMX, BORA, CD4, CD86, CLK3, COL25A1, CTSS, DMAC2L, DNASE1, DNMT3B, DOK6, DPYSL3, ELAVL4, EXOSC3, FAM13C, FANCM, FBN2, FBRSL1, FCHSD1, GABRA4, GFRA4, GLRA1, GSTA2, HAUS8, HTR4, IMPDH2, IPO11, IQSEC3, IRAG2, LMTK1, LPCAT1, MACC1, MYLK, NAV2, NBEA, OXSR1, PDE1B, PHF11, PLEKHA1, PPIP5K1, PRSS3, PTPRE, RGS7, SLC13A2, SLC25A12, SLC41A1, SNAP91, SOAT1, SPAG9, STK11IP, SYTL1, TFPI, TIMD4, TNFRSF6B, TRPC7, TTBK1, VCL, VPS33B, VRK1, WNK2, XPO7, ZBTB7C, ZNF341

Column: 12711_2023_849_MOESM16_ESM.xls-class_II-Gene_name
Genes (63): ABLIM3, ADAM22, ADAM23, ADH6, AIFM3, BBS9, C5, CARF, CLASP2, CSNK1G1, CTDSPL2, DCAF15, DEF8, DVL2, ELAVL4, ENDOU, ENO2, EPHA5, FAM13C, GDAP2, GIP, HMGCS1, IPO11, ITGA7, L3MBTL2, LRR1, MAP3K13, MAP4, MICAL3, MICU3, MTFR1L, NFAT5, NFATC1, NKAIN2, NOL6, OXSR1, PBK, PCGF2, PGGHG, PITPNM3, PKM, PPIP5K2, PRSS3, RANBP3, RBIS, SACS, SALL3, SLAIN1, SLC30A2, SLC35A1, SLC5A11, SOAT1, SPRED1, STS, SYTL1, TEAD4, TNFRSF6B, TRAPPC2, UBE2F, WDR37, WHRN, WNT9B, ZBTB8B

Column: 12711_2023_849_MOESM11_ESM.xls-AA_E10_vs_LS_E10-gene_name
Caption: or hormone secretion-associated gene terms (see Additional file 10: Fig. S4a, c; Additional File **11**)  Additional file 11: Table S7. Differential expressed transcripts between the two chicken breeds for each corresponding developmental stage
Genes (147): AADAT, ABCC5, AFG1L, AHCYL2, AKR1A1, AMPD2, ANAPC1, ANGEL2, ANKRA2, ANO3, AREL1, ARHGAP1, ARID2, ASCC1, ATAD2, ATP13A2, BAZ1B, BCOR, BRD10, BROX, BTG1, C1GALT1, CADM1, CASS4, CCDC88C, CD36, CHODL, CLTA, COPG2, CPZ, DENND1A, DIP2C, DNM2, DNM3, DNPEP, DTX2, EHMT1, EIF4A2, EIF4G1, EML4, ENPP2, ESRRG, FAM120A, FAM169A, FAT3, FBXO42, FNBP1, FNDC3A, GALNT7, HID1, HMCN1, ILF3, INPP4A, INPP5A, IPO11, ISCA2, JAKMIP3, JKAMP, KCNIP1, KIDINS220, KIF1B, KIF21A, LARP4B, LITAF, LRP1B, LTBP2, MAGI1, MAN2C1, MAPRE2, MDM4, MFF, MGA, MINDY4, MON1A, MTMR3, MXRA8, NAPA, NBAS, NDEL1, NFE2L2, NLGN3, NMNAT3, NRF1, NTRK3, NUP133, OBI1, OGFOD3, OTUD7B, PARD3, PATJ, PDE1C, PHACTR3, PHF11, POSTN, PPFIA2, PRKACB, PRLR, PRRC2C, PSAP, PSMG4, PTCH2, PTGES, PTGS2, PTPRD, PTPRT, PTPRU, PUM1, RACGAP1, RAP1GAP2, RAPGEF2, RBBP6, RBPJ, RTN4, SACS, SAMSN1, SBF1, SEMA3A, SEMA3D, SEMA6D, SESTD1, SETBP1, SGCE, SLC68A1, SNRPG, SOCS2, SPIDR, SPTAN1, ST3GAL6, ST6GAL1, STAB1, STMN1, SUN1, SZT2, TASOR, THOP1, TLK1, TOP2A, TTLL7, UBTF, UBXN2B, UROD, VAT1, VPS13C, WNK1, YWHAB, ZDHHC3, ZFHX4

Column: 12711_2023_849_MOESM11_ESM.xls-AA_E14_vs_LS_E14-gene_name
Genes (133): AADAT, ABTB3, ADAMTS12, ADGRA2, AFF2, AGAP3, AKR1A1, ANK2, APBB2, APC, ARID2, ARMH3, B4GALT4, BAZ1B, BBS9, BBX, BCAS3, CACNA1D, CCDC127, CDC42EP4, CEP170, CHLSN, CLCC1, CNKSR2, CNOT7, COG1, COL4A2, COL5A2, CTTNBP2NL, DENND4A, DIAPH3, DLG1, DLG5, DLL1, DMD, DNPEP, DOCK10, DOCK4, ECI1, EFR3B, EIF3G, EMILIN2, EML4, EPB41L4A, FAM171A1, FERMT2, GATD3, GDPD5, GNG12, GULP1, HMCN1, HNRNPDL, INHBA, KCNJ15, KIF1B, KIF21A, KLHL2, LAMB4, LAMC1, MAP3K13, MARF1, MARK3, ME1, MGA, MRAS, MYLK, MYOM1, NALCN, NAV3, NDP, NEK1, NF1, NFE2L2, NSUN6, OGFOD3, OSBPL9, PANK3, PCNX1, PDK3, PDZD2, PGAP2, PHACTR2, PHACTR3, PHF11, PHF20, PIGN, PLS3, PNPLA6, PRKACB, PRKCD, PRKN, PTN, PUM1, RAB7A, RALGPS1, RBPJ, RLIM, RTKN2, SBF1, SEC13, SEMA5A, SEMA6D, SLC4A7, SMARCE1, SPTAN1, SSRP1, ST3GAL4, STMN1, STRADA, SYNM, TCF3, TENM3, TLK1, TMCC1, TMEM131L, TMEM132A, TMTC3, TNPO1, TOP2A, TPM3, TRIM23, TUBGCP2, TUT7, UTRN, UVRAG, VAT1, VPS11, XPO7, YWHAB, ZEB2, ZMYND12, ZNF407, ZNF410

Column: 12711_2023_849_MOESM11_ESM.xls-AA_E18_vs_LS_E18-gene_name
Genes (142): AFF3, AKAP9, ALKBH8, ANKRD1, ANKRD17, ARHGEF7, ATG13, BAG3, BBX, BCLAF1, BLVRA, BORCS5, BRD8, CAB39L, CACNB2, CADM1, CCDC112, CCT5, CDH15, CDK2AP1, CENPF, CEP162, CLIP2, CNKSR2, COX20, CREB5, CRP, CTTNBP2NL, CYFIP1, DAB2IP, DDX59, DENND1B, DENND5B, DOCK10, DPYD, DST, DYNC1LI2, EIF4G1, ELN, ELOVL1, EP400, EPB41L1, ESRRG, EVI5, FABP4, FAN1, FBF1, FBXO40, FGD5, GLI2, GOLIM4, GPNMB, GPRC5C, GSTA2, HIVEP3, HMCN1, HSPG2, HYCC1, IARS2, IQCB1, IRX6, JAK2, JAM2, KCNQ1, KIAA1217, KIF27, KLF8, KLHDC1, LAMB4, LGSN, LIMA1, LRR1, LRRFIP2, LRRK2, LY86, MACF1, MAP7D3, MAPK8, MARK1, MICAL3, MYBPC1, MYLK, NAA35, NBEAL2, NDST1, NF1, NFE2L2, NR3C1, NR3C2, NTM, PAFAH1B1, PANK3, PDCD10, PDK3, PLPPR5, PLS3, PMEL, PNPLA6, POPDC1, PRUNE2, PTPRC, PTPRZ1, RAB7A, RBL1, RIPOR1, ROBO1, RPGRIP1L, SACS, SBF1, SDK2, SETX, SLC68A1, SLCO1B3, SLCO2B1, SMG1, SP4, SPP1, STS, TAF8, TANGO6, TASOR2, TBP, TENM3, TIMD4, TLK2, TMEM237, TMEM63B, TOR4A, TPD52L1, TRERF1, TTC28, TTI1, TUT7, TYRP1, USP6NL, VPS8, WDR37, WDR6, WDR7, YWHAB, ZDHHC3, ZFAND6

Column: 12711_2023_849_MOESM11_ESM.xls-AA_1D_vs_LS_1D-gene_name
Genes (125): ACTB, ADAM22, ADCK1, ADGRL2, AFF4, AGAP3, AK1, AKAP11, AKAP6, ANGEL1, ANKRA2, APBB2, ARID2, ARNT, ASB6, BICD1, BMAL1, BNC2, BRD1, BTG1, CD36, CDC42, CDC42BPA, CEP162, CMKLR2, COL13A1, CREB5, CRP, DACH2, DCT, DDX59, DMD, DMXL1, DOCK4, DST, DYNC1LI2, ECI2, EDIL3, EIF3G, EIF4A2, ELOVL1, ELOVL7, ERCC6L2, F13A1, FARP2, FNDC3A, FSTL4, GLI2, GPNMB, GTF2B, HDAC7, HIVEP2, HSPA8, HSPG2, HYCC1, IBTK, KCTD20, KIF16B, KIF1B, KLHDC2, KMT2C, MAP3K13, MAPK8IP3, MARF1, MGA, MICAL3, MICU2, MRPS9, MYCBP2, MYL12A, MYLK, NBEA, NME7, NMNAT3, NTRK2, OSBPL9, PATJ, PDE5A, PHKA2, PHLDB2, PLS3, PMEL, PRKACB, PTPRT, PUM1, RAB23, RAPGEF2, RASGEF1B, RBBP6, RBPJ, ROBO1, RPL15, SBF1, SEMA6A, SETBP1, SETX, SGCE, SLC11A2, SLC39A14, SLC68A1, SLC8A3, STAT2, TANGO6, TEAD1, TELO2, TNFRSF6B, TNNT3, TOP2A, TRIP12, TYRP1, UBTF, UNC5D, VDAC2, VEGFA, VPS11, WASHC5, WNK1, XPO7, YLPM1, YWHAZ, ZDHHC3, ZFAND6, ZFYVE27, ZNF438, ZNF638

Column: 12711_2023_849_MOESM11_ESM.xls-AA_1W_vs_LS_1W-gene_name
Genes (310): ABAT, ABCC5, ABHD17B, ABLIM3, ABRA, ACE, ACSBG2, ACTC1, AHCYL2, AHSG, ALB, ALDH18A1, ALDH7A1, ALDOB, AMY2A, ANGEL2, ANK3, ANO3, ANXA2, APBA1, APBA2, APBB2, APOB, ARHGAP21, ARHGAP39, ASB11, ASB16, ASNS, ASXL2, ATP11C, ATP2B4, ATP4B, B4GALT2, BACH2, BBS9, BCAS3, BCL2L1, BEND3, BLK, BORCS5, BTG1, BTG2, BZW2, CAMKK1, CASC3, CASQ2, CASS4, CCDC85A, CDH7, CEBPB, CEBPD, CEL, CELA2A, CENPI, CENPN, CEP85L, CHAC1, CHCHD10, CHIA, CHLSN, CHMP6, CHRNA9, CIT, CLASP2, CLEC19A, CLTA, CMKLR2, CNN1, CNNM4, COL20A1, COL28A1, COL4A2, COL6A2, CPA1, CPA5, CTDSPL2, CTH, CTRC, CUEDC2, CXCL14, DAB2IP, DCLK1, DCTN2, DCUN1D5, DENND1B, DENND2D, DIS3, DKK3, DLG1, DLGAP2, DMD, DNAJA1, DNAJB2, DOCK10, DOCK4, DOT1L, DPYSL4, EEF1D, EGF, EIF4G3, ENPP2, ENTPD2, EOGT, FAM120A, FAM120B, FBF1, FBH1, FBN2, FBXO30, FBXO32, FBXW11, FERMT2, FGA, FGD5, FHL2, FHL3, FHOD3, FKBP8, G2E3, GADD45B, GADL1, GLUL, GNG12, GPHN, GPNMB, GPR157, GPR65, GPX1, HBA1, HBE1, HBM, HCFC2, HCK, HDAC7, HIVEP2, HMCN1, HSPB3, HSPG2, HTRA1, ICOS, IFIT5, IFT74, IL11RA, INO80, INPP5A, INSIG1, IQCB1, IRS4, ITGA3, JCAD, KANK1, KCNT1, KERA, KIF1B, KIF24, KIF3B, KLF15, KLHL38, KY, LOXL1, LRRFIP1, LUM, MAP3K15, MAPRE2, MAT1A, MEGF10, METTL15, MIX23, MMP28, MPDZ, MPP1, MYBPC3, MYCBP2, MYL10, MYL3, MYOD1, NAPA, NDEL1, NEXN, NFASC, NFE2L2, NFIL3, NHSL1, NHSL3, NME3, NPC1, NPM3, NRXN1, NTRK2, NXNL1, OCM2, OXNAD1, PACSIN3, PADI2, PAIP2B, PARK7, PATJ, PCCA, PCNX1, PDE10A, PDK4, PFKFB3, PGA5, PHF11, PHF20, PIGN, PLA2G15, PLIN2, PLIN4, PLS3, PM20D2, PNLIP, PNPLA8, PNPT1, POLE, PPP1R27, PPP1R3C, PPRC1, PRKACB, PRRC2C, PRSS2, PSAP, PSAT1, PSPH, PTPN7, PTPRC, PTPRF, PUM3, PXDN, PXK, PYCR1, RALY, RAPGEF2, RARB, RASAL2, RETREG1, RFC2, RIMBP2, RMND5A, RNPEP, ROBO1, RPL3L, SACS, SCN4A, SEMA3D, SESN1, SH3YL1, SIK1, SLC16A3, SLC25A29, SLC25A33, SLC26A5, SLC27A1, SLC43A2, SLC47A1, SLC6A9, SLC7A5, SLU7, SMAD1, SMTN, SNRPG, SNX12, SP4, SPAST, SPG11, SPRYD7, SPTAN1, SRPX, STARD3, STK39, STRN3, TAF7L, TANGO6, TAT, TBC1D4, TBXA2R, TCF3, TGFB3, TLK1, TM6SF1, TMEM63B, TNFRSF6B, TNNT3, TP53BP1, TRAF7, TRAIP, TRIM63, TSPAN16, TTBK1, TTC3, TWF2, UACA, UBR7, UCKL1, UCP3, UGP2, USH2A, USP49, VWF, WBP1L, WDFY3, WNK1, XPNPEP1, YEATS2, ZCCHC7, ZFAND5, ZNF106, ZNF207, ZNF438, ZNF638

Column: 12711_2023_849_MOESM11_ESM.xls-AA_3W_vs_LS_3W-gene_name
Genes (348): ABAT, ABL2, ABTB3, ACE, ACSL1, ACTC1, ADAM17, ADAMTS18, ADD3, ADGRF5, AFDN, AGRN, AHI1, AK1, AKAP6, AKAP9, AKR1D1, ALDH3A2, ALPK3, AMPH, ANAPC2, ANK1, ANK3, ANKRD17, ANKRD27, ANO8, ANXA2, ARHGAP26, ARHGAP35, ARID2, ARNT, ARPC1A, ASB2, ATG13, ATG9A, ATG9B, ATP11C, ATP13A2, B4GALNT3, BACH2, BAZ1B, BBX, BCL2L13, BIRC2, BLVRA, BORCS5, BRD10, C7, CABIN1, CACNB1, CALCB, CAPN3, CCT5, CD36, CD99, CD99L2, CDC37, CDC42SE1, CDS2, CEBPB, CEP104, CFD, CFTR, CHL1, CLK3, CLOCK, CNN1, CNOT4, COL13A1, COL14A1, COL28A1, COL5A2, COL6A2, COL6A3, COQ8B, CORO2B, CPEB3, CREB5, CSNK1A1L, CTCFL, CUEDC2, CXCL14, CYP19A1, DCLK1, DCTN2, DCUN1D5, DCX, DDO, DDX23, DENND2A, DKK3, DLG1, DLG5, DMAP1, DMD, DNAJC2, DOCK4, DOCK9, DOT1L, DRP2, DST, DYRK2, EEF1A1, EEF1A2, EEF1AKMT1, EML4, F13A1, FABP4, FAM184A, FAP, FBRSL1, FBXO48, FBXW5, FERMT2, FGD5, FGF16, FHL2, FRRS1, FRYL, FURIN, G2E3, GALM, GATD3, GLIPR2, GPHN, GPI, GPX1, HAGH, HEXIM1, HHATL, HIBADH, HMCN1, HNRNPU, HOPX, HSD17B4, HSPB3, HSPB8, IBTK, IGF1, IPO11, IRS1, ISCA2, ITPR1, JPH1, KALRN, KCNK2, KCNQ3, KIAA1217, KIF1B, KIF23, KIF24, KIFC3, KLF9, KLHL30, KMT2C, KY, LCAT, LDHA, LIFR, LNX2, LOXL1, LPL, LUM, LY86, MACF1, MAGI1, MAP1B, MAP3K15, MAP3K4, MARCO, MAST4, MATR3, MCF2L2, MCRIP2, METTL21C, MFAP3, MGA, MGP, MIPEP, MN1, MOB2, MON1A, MPDZ, MPPE1, MPPED2, MRPS9, MSTN, MT-CO1, MT-CO2, MT-ND3, MTMR2, MTMR6, MUSTN1, MXRA8, MYBPC1, MYBPC3, MYBPH, MYCBP2, MYF6, MYH15, MYL12A, MYLK, MYOD1, NACA, NAPA, NAV3, NDST1, NEMF, NETO2, NF1, NFE2L1, NME5, NMRK1, NR3C1, NRBP2, NT5C3A, NT5DC1, NUB1, OCM2, OGDH, OSBPL6, OTUD7B, OTULINL, OXNAD1, OXR1, OXSR1, PACC1, PAIP2B, PCMTD1, PDGFD, PDK2, PDK3, PFKFB3, PGM3, PHF11, PHF20L1, PHKA2, PIGN, PITX2, PKNOX2, PLA2G4A, PLIN1, PLPP7, PM20D2, POSTN, PPDPF, PPFIBP1, PPP1R1A, PRKAA2, PROSER1, PRPF6, PRUNE2, PSMD6, PTGDS, PTGES3, PTP4A1, PTPN4, PTPRD, PUM1, PXK, RAP1GAP2, RBM38, RBP7, RET, RILPL1, RPGRIP1L, RPL7, RPS14, RPS29, RUNX1T1, RUNX3, SACS, SAE1, SAG, SCMH1, SCN2B, SCN4A, SCN8A, SCRN2, SEMA5A, SEMA6B, SEMA7A, SESTD1, SFXN1, SH3RF3, SHPRH, SIL1, SLA, SLC25A30, SLC26A5, SLC38A4, SLC4A7, SLC7A2, SLK, SMPX, SNED1, SPIC, SPON2, SREBF1, SSTR2, ST6GAL1, ST7, STK40, STXBP5L, SYNRG, SYT14, TAF7L, TAOK3, TASOR2, TCF20, TEAD4, TENM3, TFEB, THBS1, THRSP, TMEM230, TMEM233, TMEM39B, TMTC3, TNC, TNNT2, TNRC6C, TOM1L1, TP53BP1, TPI1, TPM1, TPT1, TRAF7, TRAK2, TRIB1, TSC22D3, TSPAN10, TSSC4, UACA, UBAP2L, UBE4B, ULK1, VPS11, WDR41, WNK2, XPO7, YEATS2, ZCCHC13, ZFAND6, ZFP36L1, ZNF365, ZNF410, ZYX

Column: 12711_2023_849_MOESM11_ESM.xls-AA_5W_vs_LS_5W-gene_name
Genes (190): ABCA2, ABTB3, ACTC1, AFDN, AFF2, AK1, AKAP9, ALDH1A1, ALKBH2, ANAPC2, ANK2, ANK3, ANKRD26, APBA1, ARHGAP40, ASAP1, ASNS, ATP11C, ATP2B1, BBS5, BBS9, BBX, BCAS3, BTG1, C7, CADM1, CADPS2, CC2D2A, CCDC112, CCN2, CD36, CDKL5, CEBPD, CFTR, CHL1, CHLSN, CHST10, CHST9, CLCC1, CNKSR2, CNOT4, COL5A2, CORO1C, CRLF2, CTTNBP2NL, DCTN1, DGKZ, DIS3L2, DLG1, DMD, DOCK7, DST, EIF4A2, EPN2, FABP4, FAM135A, FBXL4, FGF13, FOS, FUBP1, GCH1, GDAP2, GPATCH8, GRB10, GRIA3, GSAP, GSKIP, GSTA2, HCFC2, HIVEP3, HMBS, HSPG2, IBTK, INTS14, IRF6, ITGAV, JAM2, JMJD1C, KCNK2, KDM5B, KIAA0319L, LINS1, LMO7, LNX2, LOXL1, LRP1, MACF1, MAGI1, MAP3K21, MAPKAP1, MAPT, MCF2L2, MOB2, MON1A, MPZL2, MSI1, MX1, MXRA8, MYBPC1, MYBPC3, MYCBP2, MYH15, MYLK4, MYOM3, MYOT, NAV3, NCOA6, NDEL1, NELL2, NFASC, NFE2L2, NMRK1, NR3C1, NR4A1, ONECUT3, PBK, PCM1, PDE10A, PDP1, PFKFB3, PLIN1, PLIN4, PLS3, POSTN, PPDPF, PRUNE2, PTGES3, PTPRS, RAB3B, RARG, RBIS, RBMX, RBP7, RBPJ, RFFL, RHOT1, RIMBP2, RMC1, ROBO1, RPGRIP1L, SACS, SCD, SEC13, SEMA5A, SEMA6A, SEPTIN6, SESTD1, SETBP1, SGCE, SIL1, SLA, SLC17A5, SLC44A3, SLC4A7, SLCO2B1, SLK, SNED1, SNN, SOBP, SPRED1, SSRP1, SSTR2, ST7, STMN1, TANGO6, TBC1D5, TENM3, THBS1, THRSP, TMEM106B, TMEM41A, TNC, TNNT2, TNPO1, TRIM2, TRPC6, UACA, UFL1, UGP2, UPP1, VPS11, WAPL, WFIKKN2, WNK1, WWC1, YWHAB, ZCCHC13, ZFAND6, ZNF638, ZNF644
